Paper: PMC10956435
Source: Rummagene, which extracts columns of genes from supplementary tables. Genes are given as human symbols even where the study used another organism, and not in the table's order.

Column: es3c08392_si_002.xlsx-GPCRs_in_Primary_Screen-Excel_Table_S2_GPCRs_included_in_the_primary_screen; es3c08392_si_002.xlsx-Primary_screen-Unnamed_1
Genes (121): ADORA1, ADORA3, ADRA1B, ADRA1D, ADRA2A, ADRA2B, ADRA2C, ADRB1, ADRB2, APLNR, AVPR1A, AVPR1B, AVPR2, BDKRB1, BRS3, C3AR1, CASR, CCKAR, CCR10, CCR2, CCR3, CCR4, CCR6, CCR8, CHRM2, CHRM3, CHRM4, CHRM5, CNR1, CNR2, CXCR1, CXCR2, CXCR3, CXCR6, CYSLTR1, DRD1, DRD2, DRD3, DRD4, DRD5, EDNRA, EDNRB, F2RL1, FPR1, FPR2, FSHR, GCGR, GHSR, GLP1R, GNRHR, HRH1, HRH2, HRH3, HRH4, HTR1A, HTR1B, HTR1D, HTR1E, HTR1F, HTR2A, HTR2B, HTR2C, HTR4, HTR6, HTR7, LGALS1, LGALS3, LHCGR, LPAR1, LPAR2, LPAR5, LPAR6, MC1R, MC3R, MC4R, MC5R, MCHR1, MCHR2, MLNR, MTNR1A, MTNR1B, NMUR1, NMUR2, NPY1R, NPY4R, NTSR1, NTSR2, OPRD1, OPRK1, OPRL1, OXTR, P2RY1, P2RY12, P2RY13, P2RY14, P2RY4, P2RY6, PTGER1, PTGER2, PTGER3, PTGIR, PTH1R, RXFP4, S1PR1, S1PR2, S1PR3, S1PR5, SSTR1, SSTR2, SSTR3, SSTR4, SSTR5, SUCNR1, TAAR1, TACR1, TACR2, TACR3, TBXA2R, UTS2R, VIPR1, VIPR2

Column: es3c08392_si_002.xlsx-Primary_screen-Unnamed_2
Genes (82): ADRB1, ADRB2, APLNR, AVPR2, BRS3, C3AR1, CALCR, CASR, CCKAR, CCR10, CCR2, CCR3, CCR4, CCR6, CCR8, CNR1, CNR2, CXCR1, CXCR2, CXCR3, CXCR6, DRD1, DRD2, DRD3, DRD4, DRD5, EDNRA, EDNRB, FPR1, FPR2, FSHR, GALR1, GALR2, GALR3, GHRHR, GHSR, GLP1R, GNRHR, HRH1, HRH2, HRH3, HRH4, LPAR1, LPAR2, LPAR5, LPAR6, MC3R, MC4R, MC5R, MCHR1, MCHR2, NMUR1, NMUR2, NPY1R, NPY4R, NTSR2, OPRD1, OPRK1, OPRM1, P2RY1, P2RY12, P2RY13, P2RY14, P2RY4, P2RY6, PTH1R, S1PR1, S1PR2, S1PR3, S1PR5, SSR1, SSR2, SSR3, SSR4, TAAR1, TACR1, TACR2, TACR3, TADA2A, TADA2B, VIPR1, VIPR2
